Gene lists read by software from the paper's tables and supplementary files (Rummagene). Names were converted to human gene symbols, whatever the organism studied; row order is not kept.

Genes (11): MSX2, HOXA1, POU5F1, HESX1, NANOG, CDX2, GBX2, CDX1, SOX2, MSX1, OTX2
Column: 41421_2023_543_MOESM1_ESM.pdf-6-Unnamed_0
Caption: human PSC-to-CM differentiation process following a chemical-defined PSC differentiation protocol (Fig. 1b; Supplementary Fig. **S1a–d**)  Supplementary information

Genes (23): MSX2, AXIN2, LEF1, CXCR4, FOXF1, CDX2, HOXA3, MSGN1, POU5F1, MIXL1, LHX1, HES7, OTX2, EOMES, CDX1, TBX6, MESP1, HOXA1, CDX4, HOXB1, GSC, HHEX, SOX2
Column: 41421_2023_543_MOESM1_ESM.pdf-6-Unnamed_7
Caption: human PSC-to-CM differentiation process following a chemical-defined PSC differentiation protocol (Fig. 1b; Supplementary Fig. **S1a–d**)  Supplementary information

Genes (14): TBX6, GSC, MESP2, AXIN2, MESP1, CXCR4, LHX1, HHEX, CER1, CDX4, MSGN1, EOMES, HES7, FOXF1
Column: 41421_2023_543_MOESM1_ESM.pdf-7-LEF1
Caption: human PSC-to-CM differentiation process following a chemical-defined PSC differentiation protocol (Fig. 1b; Supplementary Fig. **S1a–d**)  Supplementary information

Paper: PMC10244346
